Paper: PMC9882893
Source: Rummagene, which extracts columns of genes from supplementary tables. Genes are given as human symbols even where the study used another organism, and not in the table's order.

Column: pone.0280024.s003.docx-1-GENE
Caption: protocol. Upon reaching confluence, pluripotency medium was removed, and directed differentiation basal medium (DDBM)(see **S1 Data**)  Media compositions, RT-PCR primers.(DOCX)  Click here for additional data file
Genes (29): ACAN ARID5B BGLAP CDX2 COL1A2 COL2A1 FOXF1 GAPDH GATA4 GATA6 HAND1 HAND2 HOXB5 IBSP ISL1 MEOX1 MIXL1 NANOG NKX2-5 PAX1 PRG4 PRRX1 RUNX2 SOX5 SOX6 SOX9 SPARC TBX6 TNNT2
